Source: Rummagene, which extracts columns of genes from supplementary tables. Genes are given as human symbols even where the study used another organism, and not in the table's order.

Genes (386): ALX3 ARGFX ASCL1 ATF2 ATF3 ATF4 ATF7 BACH1 BACH2 BARHL1 BARHL2 BARX2 BATF BATF3 BHLHE22 BHLHE23 BSX CDX1 CDX2 CDX4 CEBPA CEBPB CEBPD CEBPE CEBPG CENPB CLOCK CREB1 CREM CTCF CTCFL CUX1 CUX2 DLX5 DLX6 DPRX DRGX E2F1 E2F2 E2F3 E2F4 E2F6 E2F7 E2F8 EBF1 EGR1 EGR2 EGR3 EGR4 EHF ELF1 ELF2 ELF3 ELF4 ELF5 ELK1 ELK3 ELK4 EMX1 EMX2 EN2 EOMES ERF ERG ESR2 ETS1 ETS2 ETV1 ETV3 ETV4 ETV5 ETV6 FERD3L FEV FIGLA FLI1 FOS FOSL1 FOSL2 FOXA1 FOXA2 FOXA3 FOXB1 FOXC1 FOXC2 FOXD2 FOXE1 FOXF2 FOXG1 FOXH1 FOXI1 FOXK1 FOXK2 FOXL1 FOXN3 FOXO4 FOXO6 FOXP1 FOXP2 FOXP3 GABPA GATA1 GATA2 GATA3 GATA4 GATA5 GATA6 GCM1 GCM2 GLIS2 GMEB2 GRHL1 GRHL2 GSC GSC2 GSX1 GSX2 HESX1 HEY1 HIC2 HINFP HLF HLTF HMBOX1 HNF1A HNF1B HNF4A HNF4G HOXA10 HOXA13 HOXA5 HOXA6 HOXA7 HOXA9 HOXB13 HOXB3 HOXB6 HOXB7 HOXB8 HOXB9 HOXC10 HOXC11 HOXC12 HOXC4 HOXC8 HOXC9 HOXD11 HOXD12 HOXD13 HOXD3 HOXD8 HOXD9 IKZF1 IRF2 IRF4 IRF5 IRF6 IRF7 IRF8 IRF9 JDP2 JUN JUNB JUND KLF10 KLF11 KLF13 KLF14 KLF15 KLF16 KLF2 KLF3 KLF4 KLF5 KLF6 LBX1 LEF1 LHX1 LHX2 LHX5 LHX6 LIN54 LMX1A LMX1B MAF MAFF MAFG MAFK MAX MEF2A MEF2B MEF2C MEF2D MEIS1 MEOX1 MEOX2 MNT MNX1 MSANTD3 MSC MSGN1 MSX1 MSX2 MXI1 MYB MYBL1 MYBL2 MYCN MYF5 MYOG NEUROD1 NEUROD2 NEUROG1 NFAT5 NFATC2 NFE2 NFE2L1 NFIB NFIC NFIL3 NFYA NFYB NFYC NHLH1 NKX2-2 NKX2-3 NKX2-5 NKX2-8 NKX6-1 NKX6-2 NKX6-3 NR1D2 NR1H4 NR1I3 NR2C1 NR2F1 NR2F2 NR3C1 NR3C2 NR4A1 NR4A2 NRF1 NRL OLIG1 OLIG2 OLIG3 ONECUT1 ONECUT2 ONECUT3 OSR1 OSR2 OTX1 OVOL1 OVOL2 PAX3 PAX6 PAX7 PDX1 PHOX2A PHOX2B PITX3 PLAG1 PLAGL2 POU1F1 POU2F1 POU2F2 POU2F3 POU3F1 POU3F2 POU3F3 POU3F4 POU4F1 POU4F2 POU4F3 POU5F1 POU5F1B POU6F1 PPARD PRDM1 PROP1 RAX RBPJ REST RFX1 RFX2 RFX4 RFX5 RREB1 RUNX1 RUNX3 RXRB RXRG SCRT1 SCRT2 SIX1 SIX2 SNAI1 SNAI2 SNAI3 SOHLH2 SOX10 SOX15 SOX18 SOX21 SOX4 SOX8 SP1 SP2 SP3 SP4 SP8 SP9 SPDEF SPI1 SPIB SPIC SREBF1 SREBF2 SRY STAT1 TBP TBR1 TBX1 TBX18 TBX2 TBX20 TBX21 TBX3 TBX4 TBX5 TBX6 TCF3 TCF4 TCF7 TCF7L1 TCF7L2 TCFL5 TEAD3 TEF TFAP2E TFAP4 TFCP2 TFDP1 TFE3 TFEC TGIF1 TGIF2 TGIF2LY THAP1 THAP11 THRB TWIST1 UNCX USF1 USF2 VAX1 VAX2 VENTX VEZF1 VSX1 VSX2 YY1 YY2 ZBTB14 ZBTB33 ZBTB7A ZBTB7B ZBTB7C ZEB1 ZFP42 ZFP57 ZKSCAN1 ZKSCAN5 ZNF135 ZNF148 ZNF263 ZNF317 ZNF341 ZNF354C ZNF384 ZNF410 ZNF449 ZNF528 ZNF652 ZNF740 ZSCAN29
Column: CTM2-16-e70810-s009.xlsx-Sheet_1-gene_name

Genes (468): ALX3 ARGFX ARNT2 ASCL1 ATF2 ATF4 ATOH7 BACH1 BACH2 BARHL1 BARHL2 BARX1 BARX2 BATF BATF3 BCL6 BCL6B BHLHE23 BSX CDX1 CDX2 CDX4 CEBPA CEBPB CEBPD CEBPE CEBPG CENPB CLOCK CREB1 CREM CTCF CTCFL CUX1 CUX2 DLX5 DLX6 DMRT3 DMRTA2 DMRTC2 DPRX DRGX DUX4 DUXA E2F1 E2F2 E2F3 E2F4 E2F6 E2F7 E2F8 EBF1 EBF3 EGR1 EGR2 EGR3 EGR4 EHF ELF1 ELF2 ELF3 ELF4 ELK1 ELK3 ELK4 EMX1 EMX2 EN1 EN2 EOMES ERF ERG ESR1 ESR2 ESRRA ESRRB ESX1 ETS1 ETS2 ETV1 ETV2 ETV3 ETV4 ETV5 EVX1 EVX2 FERD3L FEV FLI1 FOS FOSL1 FOSL2 FOXA1 FOXA2 FOXA3 FOXB1 FOXC1 FOXC2 FOXD1 FOXD2 FOXE1 FOXF2 FOXG1 FOXH1 FOXI1 FOXK1 FOXK2 FOXL1 FOXN3 FOXO3 FOXO4 FOXO6 FOXP1 FOXP2 FOXP3 GABPA GATA1 GATA2 GATA3 GATA4 GATA5 GATA6 GBX1 GBX2 GCM1 GCM2 GFI1 GLIS1 GMEB2 GRHL1 GRHL2 GSC GSC2 GSX1 GSX2 HES2 HES5 HES6 HES7 HESX1 HEY1 HEY2 HIC2 HINFP HLTF HMBOX1 HNF1A HNF1B HNF4A HNF4G HOXA1 HOXA10 HOXA13 HOXA2 HOXA4 HOXA5 HOXA6 HOXA7 HOXA9 HOXB13 HOXB2 HOXB3 HOXB4 HOXB5 HOXB6 HOXB7 HOXB8 HOXB9 HOXC10 HOXC11 HOXC12 HOXC13 HOXC4 HOXC8 HOXC9 HOXD10 HOXD11 HOXD12 HOXD13 HOXD4 HOXD8 HOXD9 HSF1 HSF2 HSF4 IKZF1 IRF1 IRF2 IRF3 IRF4 IRF5 IRF6 IRF7 IRF8 IRF9 ISL2 ISX JDP2 JUN JUNB JUND KLF10 KLF11 KLF13 KLF14 KLF15 KLF16 KLF2 KLF3 KLF4 KLF5 KLF6 KLF9 LBX1 LBX2 LEF1 LHX1 LHX2 LHX5 LHX6 LHX9 LIN54 LMX1A LMX1B MAF MAFF MAFK MAX MAZ MEF2A MEF2B MEIS1 MEIS2 MEIS3 MEOX1 MEOX2 MIXL1 MNT MNX1 MSANTD3 MSC MSGN1 MSX1 MSX2 MXI1 MYB MYBL1 MYBL2 MYC MYCN MYF6 MYOG MZF1 NEUROD1 NEUROD2 NFAT5 NFATC1 NFATC2 NFATC3 NFATC4 NFE2 NFE2L1 NFIB NFIC NFYA NFYB NFYC NHLH1 NHLH2 NKX2-2 NKX2-3 NKX2-5 NKX2-8 NKX6-1 NKX6-2 NKX6-3 NOTO NR1D1 NR1D2 NR1H4 NR1I2 NR1I3 NR2C1 NR2C2 NR2F1 NR2F2 NR3C1 NR3C2 NR4A2 NR5A1 NR6A1 NRF1 OLIG1 OLIG2 OLIG3 ONECUT1 ONECUT2 ONECUT3 OSR1 OSR2 OTX1 OTX2 OVOL1 OVOL2 PAX3 PAX4 PAX6 PAX7 PBX1 PBX2 PBX3 PDX1 PHOX2A PHOX2B PITX1 PITX2 PITX3 PKNOX1 PKNOX2 PLAG1 POU1F1 POU2F1 POU2F2 POU2F3 POU3F1 POU3F2 POU3F3 POU3F4 POU4F1 POU4F2 POU4F3 POU5F1 POU5F1B POU6F1 POU6F2 PPARD PRDM1 PROP1 PROX1 PRRX1 PRRX2 RARA RAX RAX2 RBPJ REL RELA RELB REST RFX1 RFX2 RFX3 RFX4 RFX5 RFX7 RUNX1 RXRB RXRG SCRT1 SCRT2 SHOX SIX1 SIX2 SMAD3 SMAD5 SNAI1 SOHLH2 SOX10 SOX12 SOX13 SOX14 SOX15 SOX18 SOX2 SOX21 SOX4 SOX8 SOX9 SP1 SP2 SP3 SP4 SP8 SP9 SPDEF SPI1 SPIB SPIC SREBF1 SREBF2 SRY TBP TBR1 TBX2 TBX20 TBX21 TBX3 TBX4 TBX5 TBX6 TCF3 TCF4 TCF7 TCF7L1 TCF7L2 TCFL5 TFAP2E TFDP1 TFE3 TFEB TFEC TGIF1 TGIF2LX TGIF2LY THAP1 THAP11 THRB TLX2 TP53 TWIST1 UNCX USF1 USF2 VAX1 VAX2 VENTX VEZF1 VSX1 VSX2 XBP1 YY1 YY2 ZBED1 ZBTB12 ZBTB14 ZBTB18 ZBTB26 ZBTB33 ZBTB6 ZBTB7A ZBTB7B ZBTB7C ZEB1 ZFP42 ZFP57 ZIC1 ZIC3 ZIC4 ZIC5 ZKSCAN1 ZNF135 ZNF136 ZNF143 ZNF148 ZNF24 ZNF274 ZNF282 ZNF341 ZNF354C ZNF382 ZNF384 ZNF410 ZNF460 ZNF528 ZNF652 ZNF682 ZNF75D ZSCAN29
Column: CTM2-16-e70810-s010.xlsx-Sheet_1-gene_name

Genes (13): CALD1 CD74 CFTR CPA3 FLT1 GCG IL7R INS KRT19 POU2F3 RAB31 SHANK2 SST
Column: CTM2-16-e70810-s001.pdf-0-CPA2

Paper: PMC13574543
